Paper: PMC11373255
Source: Rummagene, which extracts columns of genes from supplementary tables. Genes are given as human symbols even where the study used another organism, and not in the table's order.

Column: 12935_2024_3487_MOESM1_ESM.xlsx-Sheet1-Gene_1
Genes (20): ARHGAP26, BOLA1, CATSPER1, FAF2, GNAI1, GNAI2, GNAI3, GNAO1, GNAT3, GNAZ, MTNR1B, RGS14, RGS16, RGS17, RGS18, RGS19, RGS21, STMN2, TTC7B, TXLNA

Column: 12935_2024_3487_MOESM1_ESM.xlsx-Sheet1-Gene_2
Genes (14): GNAI1, GNAI2, GNAI3, GNAO1, GNAT3, GNAZ, MTNR1B, RGS14, RGS16, RGS18, RGS19, RGS20, RGS21, STMN2
